Paper: PMC4751915
Source: Rummagene, which extracts columns of genes from supplementary tables. Genes are given as human symbols even where the study used another organism, and not in the table's order.

Column: oncoscience-03-042.nxml--Gene
Caption: EACs a mutation in TP53 was found in 70% and P16 was mutated in **2**  Extensive information of classification of genes in signaling pathways and cellular processes according to age groupsABL1APCATMCDH1CTNNB1FBXW7FGFR2GNA11GNASJAK3KRASMETP16PIK3CARB1SMAD4STK11TP53VHL
Genes (19): KRAS STK11 ABL1 SMAD4 CDKN2A MET GNA11 JAK3 FGFR2 FBXW7 CDH1 TP53 PIK3CA ATM VHL GNAS CTNNB1 RB1 APC
